Paper: PMC9751776
Source: Rummagene, which extracts columns of genes from supplementary tables. Genes are given as human symbols even where the study used another organism, and not in the table's order.

Column: ccr-22-1206_supplementary_tables_s1-s11_suppts1-ts11.xlsx-S3_assay_probes-Table_S3_Sequence_of_probes_on_NanoString_plexset
Caption: Supplementary Tables S1-S11  Click here for additional data file
Genes (24): ANXA10, CD274, CLDN18, DCN, DNAH6, ERBB2, GKN1, KRT20, LDHA, MEP1A, MTG1, MUC16, MUC2, MUC5AC, PDCD1, PGC, PLA2R1, POLR1B, SATB2, TAGLN, TBP, THBS2, TYMS, VSIG1

Column: ccr-22-1206_supplementary_tables_s1-s11_suppts1-ts11.xlsx-S5_GE_and_OS_-_GI-Table_S5_Gene_expression_and_overall_survival_in_gastrointestinal_tumor_groups; ccr-22-1206_supplementary_tables_s1-s11_suppts1-ts11.xlsx-S5_GE_and_OS_-_GI-Unnamed_5; ccr-22-1206_supplementary_figures_s1-s13_suppfs1-fs13.docx-0-Gene; ccr-22-1206_supplementary_figures_s1-s13_suppfs1-fs13.docx-1-Gene
Caption: Supplementary Tables S1-S11  Click here for additional data file
Genes (17): ANXA10, CD274, CLDN18, DCN, ERBB2, GKN1, MEP1A, MUC16, MUC2, MUC5AC, PGC, PLA2R1, SATB2, TAGLN, THBS2, TYMS, VSIG1

Column: 5383.nxml--Unnamed_0
Caption: MOC patients. Univariate analysis found five genes associated with OS—THBS2, TAGLN, DCN, PLA2R1, ERBB2 (**Table 3**)  Associations between gene expression and stage group and OS in MOCGeneTHBS2TAGLNDCNPLA2R1ERBB2ANXA10SATB2PD-L1 (CD274)CK20 (KRT20)VSIG1MUC2PGCMUC16CLDN18MEP1AGKN1TYMSMUC5ACPD-1 (PDCD1)
Genes (16): ANXA10, CLDN18, DCN, ERBB2, GKN1, MEP1A, MUC16, MUC2, MUC5AC, PGC, PLA2R1, SATB2, TAGLN, THBS2, TYMS, VSIG1

Column: ccr-22-1206_supplementary_methods_1_suppms1.docx-0-GENE
Caption: Supplementary Methods  Click here for additional data file
Genes (24): ATP8B4, AXL, DCN, EZR, FBN1, FGFR1, HGF, IL6, INHBA, ITM2B, KCNE3, KLF10, LUM, NOTCH3, NTRK2, NUAK1, PAX8, PLA2R1, POSTN, TAGLN, THBS2, TUBB6, VSIG4, WT1

Column: ccr-22-1206_supplementary_methods_1_suppms1.docx-2-AADAC
Caption: Supplementary Methods  Click here for additional data file
Genes (49): ABCA1, ABCB1, ABCC2, ABCC3, ABCC4, ABCC5, ABCE1, ADAM12, ADAMDEC1, ADCYAP1R1, ADH1B, AFP, AKT1, AKT1S1, AKT2, ALG10B, ALG8, ANKRA2, ANKRD1, ANXA4, AOX1, AP3S1, APBB2, APC, APC2, APPL2, AR, ARHGEF11, ARID1B, ARID5B, ASB7, ASRGL1, ATG16L1, ATM, ATP5F1A, ATP5MC3, ATP5PD, ATP8B4, AURKA, AURKB, AXL, B4GALT5, BAALC, BABAM1, BAP1, BAX, BCAP31, BCHE, BCL2

Column: ccr-22-1206_supplementary_methods_1_suppms1.docx-2-BECLIN1
Caption: Supplementary Methods  Click here for additional data file
Genes (48): ADIRF, BIRC5, BMS1, BNIP3, BNIP3L, BOP1, BRAF, BRCA1, BRCA2, BYSL, C19orf12, CAMK1, CAPN2, CASP8, CAT, CAV1, CCDC171, CCL5, CCND1, CCNE1, CD2, CD27, CD302, CD38, CD3D, CD47, CD55, CD68, CD74, CD8A, CDC42, CDC7, CDCA8, CDH1, CDK12, CDK4, CDK6, CDK8, CDK9, CDKN2A, CDKN3, CEACAM5, CLUH, COA4, COBL, ERICH3, INTS15, SPMIP5

Column: ccr-22-1206_supplementary_methods_1_suppms1.docx-2-COL11A1
Caption: Supplementary Methods  Click here for additional data file
Genes (49): COL1A2, COL3A1, COL4A6, COL5A1, COL5A2, CPNE1, CPNE8, CRABP2, CRISPLD2, CSF1R, CSNK1G3, CTHRC1, CTLA4, CTNNB1, CTNNBL1, CTSD, CTSK, CX3CR1, CXCL10, CXCL11, CXCL14, CXCL17, CXCL9, CYB561, CYP2C18, CYP4B1, CYTIP, DAB2, DCN, DHRS1, DHRS7, DHX35, DIS3, DKK4, DNAI1, DNAJC9, DPAGT1, DUSP1, DUSP4, E2F1, E2F6, EGFL6, EGFR, ENOX1, ENPP1, ENTPD1, EPAS1, EPB41L3, EPCAM

Column: ccr-22-1206_supplementary_methods_1_suppms1.docx-2-ERBB2
Caption: Supplementary Methods  Click here for additional data file
Genes (48): ADGRG2, CCNQ, ERBB3, ERBB4, ERGIC3, ESD, ESR1, ESR2, EZR, FABP4, FANCG, FAP, FAS, FBN1, FCER1G, FEN1, FGF1, FGFR1, FGFR3, FGFR4, FHIT, FLT1, FLT4, FMN2, FN1, FNDC3A, FOLR1, FOXC2, FOXJ1, FOXP3, FOXRED2, FUT3, GAD1, GALNT6, GAPDH, GCNT3, GFPT2, GFRA1, GJB1, GK5, GLI2, GMNN, GMPR, GNA12, GNG4, HYCC2, MTOR, SLC2A1

Column: ccr-22-1206_supplementary_methods_1_suppms1.docx-2-GSTP1
Caption: Supplementary Methods  Click here for additional data file
Genes (44): GTF2H5, GTPBP3, GUSB, H2AC17, H2BC5, H2BC9, HBB, HGF, HHAT, HIF1A, HINT2, HMGA2, HMGB3, HNF1A, HNF1B, HOXA9, HOXD9, HPRT1, HRAS, HSF1, HSP90AA1, HYOU1, IDO1, IFI44, IFT88, IGF1, IGF1R, IGF2, IGFBP1, IGFBP2, IGFBP4, IL22, IL6, INHBA, ISG15, ITM2B, ITPKC, JAG2, JAK2, JCHAIN, KCNE3, KCNMB3, KDM5D, KDR

Column: ccr-22-1206_supplementary_methods_1_suppms1.docx-2-KGFLP2
Caption: Supplementary Methods  Click here for additional data file
Genes (48): DNAAF1, KIF1A, KIF24, KIF3B, KIF4A, KIFC1, KIT, KLF10, KLHL7, KLK7, KPNA2, KRAS, KRT13, KRT72, LBP, LDHB, LGALS14, LGALS4, LGR6, LIN28B, LOX, LPAR3, LRCH1, LRFN4, LRRC15, LUM, MAB21L1, MAD1L1, MAK, MAL, MANBAL, MAP1LC3A, MAP2K4, MAP3K11, MAP4K3, MBNL2, MCM3, MDM2, MDM4, MEOX2, MEST, MET, MINPP1, MITF, MPZL2, MRE11, MROH5, WASHC4

Column: ccr-22-1206_supplementary_methods_1_suppms1.docx-2-MRPL45
Caption: Supplementary Methods  Click here for additional data file
Genes (47): CD274, MRPS27, MS4A3, MSH4, MTA1, MUC5B, MVB12A, MYC, MYCL, MYCN, MYOD1, NBEA, NBN, NF1, NF2, NOTCH1, NOTCH3, NPEPL1, NRAS, NRIP1, NTN3, NTRK1, NTRK2, NUAK1, NUAK2, NUCB2, NUP85, OASL, OLFML3, OPA1, OR1G1, OR51V1, OR52E4, OR52N4, PARP4, PAX2, PAX8, PBX1, PCDH9, PCK2, PDE6D, PDGFRA, PDGFRB, PDS5B, PDZK1IP1, PEX3, PGGT1B

Column: ccr-22-1206_supplementary_methods_1_suppms1.docx-2-PGRA
Caption: Supplementary Methods  Click here for additional data file
Genes (46): PHF20, PHKG2, PI3, PIGH, PIK3CA, PJA2, PKM, PLA2R1, PLK2, POLA2, POLR1D, POLR2H, POSTN, PPL, PRDX1, PRTFDC1, PSIP1, PSME2, PSRC1, PTCH1, PTEN, PTGER3, PTGS1, PTGS2, PTH2R, PTPA, PTPN11, PTPRT, QPRT, RAC1, RAD50, RAD51B, RAD51C, RALA, RALB, RALGAPB, RARRES1, RASA1, RB1, RBMS3, RCBTB1, RHOBTB3, RICTOR, RNASE2, RNASEL, RNF114

Column: ccr-22-1206_supplementary_methods_1_suppms1.docx-2-RPL21
Caption: Supplementary Methods  Click here for additional data file
Genes (49): RPL23, RPL41, RPS23, RSPH1, RSPO1, S100A6, SAC3D1, SACS, SALL2, SCGB1D2, SCGB2A1, SEMA4D, SEMA6A, SENP8, SERPINA5, SERPINE1, SHARPIN, SHPRH, SIRT5, SLAMF7, SLAMF8, SLC12A3, SLC16A1, SLC16A4, SLC25A19, SLC25A30, SLC2A3, SLC37A4, SLC39A10, SLC3A1, SLC40A1, SMARCA4, SMARCB1, SMO, SNRPA1, SORBS3, SORL1, SORT1, SOX10, SOX17, SPARC, SPTLC2, SQSTM1, SRI, STAT5B, STATH, STC1, STK16, STX17

Column: ccr-22-1206_supplementary_methods_1_suppms1.docx-2-SUPT6H
Caption: Supplementary Methods  Click here for additional data file
Genes (46): GET1, SLC9D1, SVIL, TAGLN, TAP1, TBC1D8B, TBP, TBX2, TCF7L1, TDRD3, TESK1, TFF1, TFF3, TFPI, TFPI2, TGFBR2, THBS2, TIGAR, TIMP3, TIPARP, TLR4, TMEM45A, TOMM20, TOP1, TP53, TPT1, TPX2, TRIL, TRIM27, TRIT1, TSC1, TSC2, TSHR, TSNAXIP1, TSPAN8, TUBB6, UCHL1, UCP2, UQCC1, USP8, UTP14C, VANGL1, VCAN, VSIG4, WDR91, WT1

Column: ccr-22-1206_supplementary_methods_1_suppms1.docx-2-WWP1
Caption: Supplementary Methods  Click here for additional data file
Genes (12): XRN2, YWHAB, ZBED1, ZC3H13, ZFHX4, ZNF12, ZNF165, ZNF423, ZNF668, ZNF830, ZNHIT2, ZSCAN16
